Paper: PMC4856960 (part 4 of 4)
Gene lists read by software from the paper's tables and supplementary files (Rummagene). Names were converted to human gene symbols, whatever the organism studied; row order is not kept.

Column: supp_gkv1471_nar-01762-z-2015-File011.xlsx-Motifs_found_in_ChIP-seq_exps-Unnamed_1
Caption: SUPPLEMENTARY DATA
Genes (7): DEAF1 MAZ NFE2L2 PTK6 TEAD2 ZFP36L2 ZNF350

Column: supp_gkv1471_nar-01762-z-2015-File011.xlsx-Motifs_found_in_ChIP-seq_exps-Unnamed_11
Caption: SUPPLEMENTARY DATA
Genes (7): MAZ MYOG NFE2 TAL1 TEAD2 YY1 ZNF350
